Paper: PMC7890365
Gene lists read by software from the paper's tables and supplementary files (Rummagene). Names were converted to human gene symbols, whatever the organism studied; row order is not kept.

Column: Table_8.XLSX-Sheet1-Supplementary_Table_5_Totally_659_DEGs_of_macrophages_and_B_cells
Caption: and macrophages, respectively, and were merged together as DEGs. Finally, 659 DEGs were obtained (**Supplementary Table 5**)  Differentially expressed genes in macrophages and B cells (n = 659)  Click here for additional data file
Genes (640): CTSA, DEFB1, LCN2, ITGA6, MT-ND1, IGSF6, LY9, ERP29, NET1, CST7, ARPC1A, GPR183, RGCC, GLA, CPEB4, MGP, ATP6V0B, TMEM165, PRMT9, TPM4, VEGFA, PSMA4, MYL6, COPZ1, MCUR1, SMAP2, BCL2A1, IL4I1, EPCAM, SOD2, LAMB3, MCL1, THAP2, ATF3, SIK1, MTSS1, PHLDA2, CD55, CALM2, SSR2, GZMB, HSPD1, SAT1, SUMO1, CEBPB, CD9, NAF1, SERPINB9, HLA-E, RALA, NENF, RPL15, RGS2, SPP1, BCL2L11, SOCS1, S100A4, WARS1, FTL, RPL5, SLC38A2, KRT7, H1-2, RPS23, CALR, DCN, HSPA6, MT-CO2, FOS, IL1B, IER3, GBP2, RANBP2, CXCR4, SELL, GNB2, RASGEF1B, POLR2L, IGFBP6, ZNF296, ARID5B, BACH1, HEXB, EIF3M, ANKRD37, GNG7, LYZ, NUDT4, SPINT1, MT-ND3, CCNH, PRF1, PSMB9, STUB1, PNRC1, LRPAP1, MS4A6A, PDCD4, A2M, ELL2, PMP22, POU2F2, SERPINH1, S100A10, CTSB, IFI27, EGR2, NCF1, MT-ND4, PKM, CD3D, LGALS1, S100P, FCMR, RNASE1, S100A6, GNG11, PELI1, CCR1, HSPB1, CSRNP1, SFPQ, MMP19, LY6E, RACK1, SQSTM1, SEC61G, TCF7L2, TMEM123, BTG1, ATP1B3, DBI, SPI1, TAGLN, MARCKSL1, TCEAL9, COXFA4L3, PDCL3, THBS1, BASP1, CYCS, GSN, IFITM3, CD151, LCP1, AREG, PLAT, AIF1, CHCHD10, RSL24D1, CD48, CCL5, PPA1, TXN, MT-ND4L, NDRG1, RASGRP3, CD70, SOCS3, TMT1A, CD63, TMEM176B, NICOL1, GNLY, MMP14, BEX3, TOR3A, S100A13, CCL3, ATP5F1D, RGL1, PPIB, YBX1, ATP6V1G1, WSB1, CD69, S100A2, PHLDA1, CST3, LEPROTL1, HBEGF, G0S2, RPS27, GZMA, DUSP4, CCL2, VCAM1, CXCL3, SLC40A1, KLF2, ITGA3, GLRX, LAMP1, HSPG2, FSCN1, NME4, RBBP6, DNAJC4, RAP1B, C5AR1, TRIM22, CHMP1B, NCLN, COL6A1, FCN1, PRCP, RPL3, CKS2, CCL20, WIPI2, AP1S2, DUSP6, FCER1G, PARP1, CITED2, NUCB2, ZFAND2A, RAP2B, NKG7, H2AC6, EPB41L2, YBX3, KRT8, SPARC, EIF5, RAB13, CLEC10A, SDC3, FAM174C, MPEG1, GPX4, ENTPD1, COL4A2, HNRNPF, GCHFR, GPRC5A, TFRC, IER2, MLEC, IFI6, SDC4, SGK1, CTSL, JOSD1, ID3, VMP1, TACSTD2, PPP1R10, GNG5, BTG2, TGM2, SELENOK, OSM, TPM1, BGN, EVI2A, MARCKS, RNASET2, NCOA7, SEL1L3, IL10RA, H2AC8, RBP1, EEF1A1, SMPDL3A, CCND2, PPP1R15A, RGS1, ALCAM, SPINT2, RRBP1, STAB1, ZNRF3, BHLHE41, CTSS, IGFBP7, CD3E, ANKRD28, CD79B, TMEM176A, NSMCE3, SLC25A6, TRIB1, SKIL, WDR74, PTCH2, TNFAIP2, BAG3, NOP53, YWHAH, SAMSN1, DAZAP2, SCO2, C19orf33, AGRN, CXCL8, KLF3, EBPL, IRF1, RELT, S100A8, ALOX5AP, ANXA5, GLIPR1, TMEM107, LYPD3, CCL3L1, TENT5C, COTL1, ABHD12, LYST, CALM1, TPM2, RIPOR2, PTP4A3, LIMD2, S100A12, CTSH, EVI2B, CCL3L3, SLC7A5, TNFRSF1A, PLXDC2, RPS8, MSL3, RPS4X, H2BC21, HINT1, SERPINB1, CHID1, KRT18, ALB, HLA-A, ZNF331, CLDN4, MAF, RPS15, GIMAP4, PRDX4, IFITM2, RPS10, BHLHE40, TUBB4B, C1S, DST, LST1, CDK14, FTH1, RPS3, ODC1, MT1X, SLA, RPS14, ARL4C, GRN, FN1, TMEM14C, PLAC8, LCK, BCAS2, RAC2, C1QC, ELF3, GTF2I, GOLGB1, PRNP, GLUL, TUBA1B, CD14, RPL13, PIM3, MT-ND2, BBLN, C3, PRDM1, SPARCL1, ARHGAP18, RGS10, SDF4, ERN1, TYMP, CTSD, ID1, HLA-DRA, CD59, STK4, IRF4, NPIPB11, GDI2, NFE2L2, FAABTP, SYAP1, ATP6AP1, APOE, KRT10, CFP, EIF4A3, SELENOW, EVL, ICAM2, CLIC4, PMAIP1, ATP1A1, MBTPS1, ATP5PD, PDXK, TPI1, HERPUD1, MXD1, CHST2, SRSF9, HLA-B, BIRC3, S100B, ATP5F1E, CD79A, ZFAND5, TNFRSF12A, PDIA3, PLTP, CLTB, STOM, DNASE2, PLEC, RPL22L1, RGS16, KRT19, GZMK, POMP, CSTB, SEL1L, ANXA2, CDKN1A, CLEC2B, BNIP3L, ACTB, ACYP2, SELENOP, ACTA2, CRIP2, CFD, PERP, PLAUR, THBD, COL6A2, MED29, MT2A, RPL18, RPS18, EMP1, RPL10, LILRB4, SDS, DSE, TINAGL1, RPS11, EEF1D, EIF4G2, FBXO32, CD8A, MT-CO3, C1R, IL2RG, RAPGEF1, ANXA1, FNDC3B, CCL4, HMOX1, COL4A1, CXCL1, NBEAL1, HSPA1A, LCP2, MT1F, NARF, SLPI, CAPG, RAC1, NUPR1, RORA, RUNX1, C1QA, IGLL5, CFL1, MT-ATP6, MYL9, HPCAL1, ANTKMT, TCN2, PLD3, TRAF4, MYC, C16orf54, CTSC, EGR1, PTPN1, RPS26, H2BC12, PTMS, RHOC, OLR1, PDK4, TGFBI, DAP, WFDC2, PDE4B, CRELD2, HDLBP, MKNK2, KLF6, PRKCB, ZFP36L1, RPL34, H2BC5, FXYD5, CSF2RA, CD52, TPP1, RNF213, SARAF, NAMPT, CXCL2, RHOB, LDHA, LIPA, NINJ1, RYBP, VAMP2, ARID5A, GAPDH, GZMH, NUS1, RPL13A, ACTN1, LMNA, S100A11, GRB2, PPIA, EAF2, RPL39, APOC1, H2AC18, SLC25A19, ZFP36L2, ZFP36, S1PR2, MAFB, COL1A1, LYN, CTNNB1, SUB1, TNF, LAIR1, TIMP1, C1QB, FCGR2B, ENO1, ACP5, AP2S1, ACSL1, PAG1, UBC, SDC1, DNAJC1, TRAM1, TM4SF1, S100A16, ATP6V1F, SPCS2, GPSM3, HEBP2, HSP90AB1, TXNDC11, RHBDD1, TAGLN2, FGL2, CDC42SE2, RPL18A, GSTP1, ADIRF, PTPRC, LTB, TSPAN4, PTPRCAP, KLRB1, CKLF, EIF3E, APOBEC3A, IL32, ABRACL, SLC16A3, TSC22D3, EDEM1, RELB, CLEC12A, GABARAPL1, TSC22D1, HEXIM1, TYROBP, ATP2B1, COL3A1, CMTM6, P4HB, MGST3, CCNI, HLA-DRB5, PRDX1, VIM, SLC17A9, CLEC11A, NME1, DDIT4, TM9SF2, FCGR2A, HLA-DQA2, GADD45G, PEBP1, LGALS3, PDIA4, B2M, H2BC11, CD44, KLF4, TNFSF10, C6orf62, COL9A3, EREG, EIF4A2, FSTL1, RTN4, SPSB1, EZR, PMEPA1, S100A9, INSIG1, GNA15, COBLL1, TBXAS1, TUBA1C, CREM

Column: fgene-11-615680.nxml--Gene_symbol
Caption: set using univariate COX analysis. Finally, nine PRGs were identified by multivariate Cox regression (**Table 3**)  Univariate and multivariate analysis for OS in patients with ICCANXA1GLIPR1TMEM107MT2APMEPA1VIMSLC16A3BNIP3LTPM2CLEC11AEREGPMAIP1CEBPBA2MTUBA1B
Genes (15): PMAIP1, TMEM107, TPM2, TUBA1B, EREG, VIM, CEBPB, GLIPR1, A2M, PMEPA1, ANXA1, MT2A, SLC16A3, BNIP3L, CLEC11A
